Paper: PMC3473372
Source: Rummagene, which extracts columns of genes from supplementary tables. Genes are given as human symbols even where the study used another organism, and not in the table's order.

Column: dss021.nxml--Gene_1
Caption: Table **1**  Large genomic rearrangements in the GP3 and GP4 cancersAK055062no_geneSLC24A4ALOX12BCHKACHEK1BCAMERCC1NASPACOXLARL6(PPP3CA)C4orf31TBCKLC6orf167DPP6MSRALONRF1(KIF12)SAPS3SCYL2TSPAN8SMARCA1
Genes (14): ACOXL, AKNA, ANO4, CHEK1, DPP6, ETV1, FAT4, IGFBP5, LIFR, LONRF1, MKNK1, VASH2, VPS13B, ZNF827

Column: dss021.nxml--Gene_2
Genes (19): ACOXL, ALOX12B, ARL6, BCAM, CHEK1, CHKA, DPP6, ERCC1, LONRF1, MMS22L, MSRA, NASP, NDNF, PPP6R3, SCYL2, SLC24A4, SMARCA1, TBCK, TSPAN8
